Source: Rummagene, which extracts columns of genes from supplementary tables. Genes are given as human symbols even where the study used another organism, and not in the table's order.

Genes (40): ATG16L1 BACH2 CCR6 CDKAL1 CPEB4 CREM DENND1B DNMT3A EMSY FADS1 GCKR ICOSLG IL12B IL23R IL2RA IRGM JAK2 MTMR3 NDFIP1 NKX2-3 NOD2 PLCL1 PRDM1 PTGER4 PTPN2 PTPN22 SKA3 SLC22A23 SMAD3 SP140 TAB1 TAGAP THADA TMEM174 UBE2D1 VAMP3 YDJC ZFP36L1 ZMIZ1 ZNF365
Column: pgen.1002559.s007.xls-Sheet1-Noteworthy_genes
Caption: meta-analysis of CD in NJ populations to date [24] to those in our sample (**Table S3**)  Comparison of frequency, odds ratio and p-value in the AJ panel for 71 SNPs associated to CD in mainly European ancestry individuals in Franke et. al. 2010 [24]. SNP: the unique rs identifier for each SNP (dbSNP 130/hg18); Chromosome and Physical position: the chromosomal and physical position of each SNP (hg18); Risk allele; the reported risk allele from the Franke et. al. study in both populations; Freq, OR, P-value; comparing the Non-Jewish individuals from Franke et al. [24] (NJ) to the Ashkenazi panel reported here (AJ) given the frequency, odds ratio and p-values for each of the 71 SNPs from the meta-analysis; effect in same direction?; if the odds ratio for the reported risk allele is in the same direction the “yes”, otherwise, “no”; AJ nominal (p<0.05)?; if the discovery GWAS p-value (or replication p-value where the associated SNP was the same in both studies) is less than p<0.05 then “yes”, otherwise, “no”; Noteworthy genes; interesting genes in the mapping interval for association. Assuming similar effect sizes, we had >80% power to detect variants conferring OR≥1.22 at the nominal significance of 0.05, assuming a minor allele frequency of >20% in healthy controls. At these thresholds, we were powered to examine signals at 12 of the known loci in the AJ sample (indicated as bolded rows in the spreadsheet). Of the 12 loci, 11 were assayed in our discovery panel. Greater than the nominal signal (p<0.05) was observed for 9 of the 11 loci which were then used for direct comparison of signal for association to CD between NJ and AJ panels.(XLS)  Click here for additional data file

Paper: PMC3297573
